Paper: PMC11475103
Gene lists read by software from the paper's tables and supplementary files (Rummagene). Names were converted to human gene symbols, whatever the organism studied; row order is not kept.

Column: CMC-31-5989.nxml-Table_1-Sample; CMC-31-5989.nxml-Table_4-Name
Genes (10): CASP3, TP53, BCL2L1, SLC6A3, BAX, MAOB, PRKACA, IL6, AKT1, GAPDH
